Paper: PMC7932917 (part 1 of 4)
Gene lists read by software from the paper's tables and supplementary files (Rummagene). Names were converted to human gene symbols, whatever the organism studied; row order is not kept.

Column: 41375_2020_965_MOESM2_ESM.xlsx-signature_genes-Signature_genes
Caption: and DESeq2 for RNA-Seq. Contrast matrices between selected groups are listed in Supplementary Table **S1**  Supplementary Table S1
Genes (19): MPO, CD79B, TCF7, ZNF503, ABCA6, LTB, LCN6, GBP5, ABCG2, FAR2, CD34, NDST3, KANSL1L, IL1B, APOC1, MECOM, LYZ, S100A16, PCDH10

Column: 41375_2020_965_MOESM2_ESM.xlsx-signature_genes-Unnamed_6
Caption: and DESeq2 for RNA-Seq. Contrast matrices between selected groups are listed in Supplementary Table **S1**  Supplementary Table S1
Genes (23): RAG2, APBA2, NPR1, CD3G, NDRG2, SPECC1, MCTP1, NDST3, KIT, SPINK2, GPA33, RIDA, IDNK, MS4A3, LTB, LCN6, AVP, BROX, CEBPA, TRPM2, OVCH2, ILDR2, MN1

Column: 41375_2020_965_MOESM2_ESM.xlsx-signature_genes-Unnamed_7
Caption: and DESeq2 for RNA-Seq. Contrast matrices between selected groups are listed in Supplementary Table **S1**  Supplementary Table S1
Genes (20): DNTT, ELANE, BLK, YBX3, PLEKHG4B, FLT3, HPGDS, ICA1, CRHBP, PDE1A, CYTL1, STRA6, CST7, FHL2, CD38, CYGB, SLC25A43, MED12L, LAPTM4B, SETBP1

Column: 41375_2020_965_MOESM2_ESM.xlsx-signature_genes-Unnamed_8
Caption: and DESeq2 for RNA-Seq. Contrast matrices between selected groups are listed in Supplementary Table **S1**  Supplementary Table S1
Genes (21): VSIR, SLITRK5, MNDA, STARD13, SMKR1, VPREB3, ZNF423, KIT, IFI6, HOXA5, SNTB1, ZAP70, RNASE2, KLF5, GXYLT2, ZBTB16, ACTR3, CTSZ, BAALC, COBL, GATA1

Column: 41375_2020_965_MOESM2_ESM.xlsx-signature_genes-Unnamed_9
Caption: and DESeq2 for RNA-Seq. Contrast matrices between selected groups are listed in Supplementary Table **S1**  Supplementary Table S1
Genes (21): SDK2, CD19, GUCY1A1, CD2, ANGPT1, SPTBN2, CTSG, TCL1A, PBX4, BAALC, NAV1, PROCR, RAB32, GATA1, SHCBP1, LILRB4, GEMIN7, CD47, GCSAML, PRMT2IP, ACY3

Column: 41375_2020_965_MOESM2_ESM.xlsx-signature_genes-Unnamed_10
Caption: and DESeq2 for RNA-Seq. Contrast matrices between selected groups are listed in Supplementary Table **S1**  Supplementary Table S1
Genes (23): DALRD3, RUBCNL, RUNX3, CPS1, ADAM19, KLF1, EBF1, SP110, SHANK3, TNFAIP2, STON2, XPNPEP2, EMCN, SH2D4B, STARD4, LILRA1, CD5, MYCN, KCNE5, KLKB1, F13A1, KCNA3, MED12L

Column: 41375_2020_965_MOESM2_ESM.xlsx-signature_genes-Unnamed_11
Caption: and DESeq2 for RNA-Seq. Contrast matrices between selected groups are listed in Supplementary Table **S1**  Supplementary Table S1
Genes (20): HPGDS, MPO, BLK, AFF3, CAPSL, DTX4, AFF1, HSDL1, LCK, ANGPT1, CENPI, PRAM1, FCRL1, MGLL, ALDH1A1, VAMP8, RAG2, PRTN3, ERBB4, KCNH2

Column: 41375_2020_965_MOESM2_ESM.xlsx-signature_genes-Unnamed_12
Caption: and DESeq2 for RNA-Seq. Contrast matrices between selected groups are listed in Supplementary Table **S1**  Supplementary Table S1
Genes (23): RNF213, TLX2, AGR2, ACY3, ZBTB16, LTB, EBF1, ERMP1, ARHGAP22, GPR87, HLA-B, AMPD2, VPREB1, PLOD2, METRNL, MS4A7, TLL2, TFR2, HLF, LRP12, VWCE, PRTN3, PARP2

Column: 41375_2020_965_MOESM2_ESM.xlsx-signature_genes-Unnamed_13
Caption: and DESeq2 for RNA-Seq. Contrast matrices between selected groups are listed in Supplementary Table **S1**  Supplementary Table S1
Genes (21): PTCRA, JCHAIN, ISG20, GBP2, P2RY1, SCHIP1, KCNK17, AVP, MAP3K8, TBC1D19, AHSA1, KCTD1, NKAIN2, TNS3, NEGR1, SHQ1, PYGL, VPREB3, PKIG, AHR, ANO1

Column: 41375_2020_965_MOESM2_ESM.xlsx-signature_genes-Unnamed_14
Caption: and DESeq2 for RNA-Seq. Contrast matrices between selected groups are listed in Supplementary Table **S1**  Supplementary Table S1
Genes (20): TCL1A, SYN3, IL6R, IRAG2, RCBTB2, LARGE1, AMIGO2, MYCN, MN1, ZNF385D, TRH, ADAM19, CTNNBL1, LAG3, NAV1, MFGE8, TUSC3, CLOCK, RPS27L, NUCB2

Column: 41375_2020_965_MOESM2_ESM.xlsx-signature_genes-Unnamed_15
Caption: and DESeq2 for RNA-Seq. Contrast matrices between selected groups are listed in Supplementary Table **S1**  Supplementary Table S1
Genes (20): CHMP7, PRTN3, CPA3, AHNAK, ACY3, TARBP1, KCNA5, BMP3, RALGPS2, SOX4, PDE4DIP, SCUBE1, ZNF385D, ARPP21, MICAL2, KCNH2, ANO6, MAMDC2, TNS3, ETS1

Column: 41375_2020_965_MOESM2_ESM.xlsx-signature_genes-Unnamed_16
Caption: and DESeq2 for RNA-Seq. Contrast matrices between selected groups are listed in Supplementary Table **S1**  Supplementary Table S1
Genes (22): RASGRP1, GJA1, APC, CEBPD, CALHM6, CD79A, PLXNA1, CD8B, TSHR, STXBP5, NFE2, EMP3, TRAT1, WFS1, DTX1, MRPL15, SCN3A, RAB7B, TMT1B, CNRIP1, MPDZ, LAT2

Column: 41375_2020_965_MOESM2_ESM.xlsx-signature_genes-Unnamed_17
Caption: and DESeq2 for RNA-Seq. Contrast matrices between selected groups are listed in Supplementary Table **S1**  Supplementary Table S1
Genes (22): DNTT, CD79A, APCDD1L, TARBP1, SPTBN2, APPL1, DTX1, RAB32, CCT6B, TIFAB, GJB6, SPINK2, MRPL19, SRGAP2C, NPR3, CRYM, PACSIN1, MB, MEIS1, ATP2B1, THSD7A, CD19

Column: 41375_2020_965_MOESM2_ESM.xlsx-signature_genes-Unnamed_18
Caption: and DESeq2 for RNA-Seq. Contrast matrices between selected groups are listed in Supplementary Table **S1**  Supplementary Table S1
Genes (21): GBP5, FHL2, ARHGEF9, ARPP21, NEK6, ITGA9, TBC1D9, TAAR9, MAL, GREM1, CD7, APOLD1, GPSM1, LPIN1, ATP10D, LAMC2, CD96, GDPD1, HK2, RAG1, EVL

Column: 41375_2020_965_MOESM2_ESM.xlsx-signature_genes-Unnamed_19
Caption: and DESeq2 for RNA-Seq. Contrast matrices between selected groups are listed in Supplementary Table **S1**  Supplementary Table S1
Genes (21): GRIN1, ANXA3, ARHGAP33, UHRF1, CLEC2D, PSD3, PKIG, ARPC2, QPRT, RAG1, GCSAM, JAML, CSF1R, COL24A1, HOXA9, DEMA1, IRX1, CBX4, CD40LG, KCTD12, JAM3

Column: 41375_2020_965_MOESM2_ESM.xlsx-signature_genes-Unnamed_20
Caption: and DESeq2 for RNA-Seq. Contrast matrices between selected groups are listed in Supplementary Table **S1**  Supplementary Table S1
Genes (21): TOX, SELL, SERPINB6, CYBA, DUSP3, CCNE1, FAS, MYCN, CYRIA, CYTH4, CD83, IGF2BP3, ATP6V0A2, CD96, ITM2A, MMRN1, LCN8, EDEM1, ATG101, CNRIP1, KBTBD11

Column: 41375_2020_965_MOESM2_ESM.xlsx-signature_genes-Unnamed_21
Caption: and DESeq2 for RNA-Seq. Contrast matrices between selected groups are listed in Supplementary Table **S1**  Supplementary Table S1
Genes (21): SFXN3, SUCNR1, THEMIS2, EPX, PIK3C2B, MUC5AC, GNG7, EPHA7, SETBP1, VAMP2, CD3E, ATP1A3, FSCN1, SEMA6A, UMODL1, BBX, TOP1MT, FRMD6, KIT, CTSG, CKB

Column: 41375_2020_965_MOESM2_ESM.xlsx-signature_genes-Unnamed_22
Caption: and DESeq2 for RNA-Seq. Contrast matrices between selected groups are listed in Supplementary Table **S1**  Supplementary Table S1
Genes (23): CEACAM4, MS4A2, BTN2A2, BTK, NAALAD2, TENT5A, CD24, DNMT3B, LILRA4, TERT, BARD1, DIP2C, SLC7A8, B3GAT2, CEP85L, GNG11, EPHB6, CPAMD8, TMEM135, NPY, ADAM15, DUSP1, SSH2

Column: 41375_2020_965_MOESM2_ESM.xlsx-signature_genes-Unnamed_23
Caption: and DESeq2 for RNA-Seq. Contrast matrices between selected groups are listed in Supplementary Table **S1**  Supplementary Table S1
Genes (23): FHL1, TPM1, SHD, DUSP3, HOXA6, CYTIP, PHLDA3, PRTFDC1, FAM241A, ANXA7, LIG4, IL13RA1, PAX5, C16orf46, BLK, TPSAB1, CLDN10, CRYM, CD3D, GFOD1, LIME1, PLCB4, HLA-DQA1

Column: 41375_2020_965_MOESM2_ESM.xlsx-signature_genes-Unnamed_24
Caption: and DESeq2 for RNA-Seq. Contrast matrices between selected groups are listed in Supplementary Table **S1**  Supplementary Table S1
Genes (22): ASAH1, TFR2, CFAP119, ARL4C, KRT72, GCNT4, IFITM3, OXR1, PYGL, ZFHX3, KIF15, FCN1, RNF150, ANXA1, MRPS25, RUNX2, LGMN, MMP14, AIF1L, NFKBIA, ECHS1, UHRF1

Column: 41375_2020_965_MOESM2_ESM.xlsx-signature_genes-Unnamed_25
Caption: and DESeq2 for RNA-Seq. Contrast matrices between selected groups are listed in Supplementary Table **S1**  Supplementary Table S1
Genes (22): RMC1, RTL10, SIGLEC6, CPB1, LACTB2, RNASE3, EBF1, SERPINB1, NOTCH3, GCFC2, PTGER2, MACROD2, PCDHGC3, TXNDC11, B2M, TFPI, LAG3, SOCS2, P2RY12, HOMER3, CD72, BIVM

Column: 41375_2020_965_MOESM2_ESM.xlsx-signature_genes-Unnamed_26
Caption: and DESeq2 for RNA-Seq. Contrast matrices between selected groups are listed in Supplementary Table **S1**  Supplementary Table S1
Genes (20): OIP5, CLIP3, TMEM192, MATK, ZNF732, F2RL3, CNTFR, MYEF2, HAL, CFH, HSPB6, SPTLC3, STRIP2, CACNB4, CDK6, RPL30, TCF4, GPM6B, TASL, BLNK

Column: 41375_2020_965_MOESM2_ESM.xlsx-signature_genes-Unnamed_27
Caption: and DESeq2 for RNA-Seq. Contrast matrices between selected groups are listed in Supplementary Table **S1**  Supplementary Table S1
Genes (22): CXXC5, FLG, ZNF445, PDHA1, FAM20C, TMEM131L, AKAP12, OBSL1, PTMS, PRAME, SHCBP1, TAOK3, CARD11, CAPSL, FCGBP, GPRIN1, ITPKA, COX17, ESAM, SEL1L3, DIPK1B, HSD17B4

Column: 41375_2020_965_MOESM2_ESM.xlsx-signature_genes-Unnamed_28
Caption: and DESeq2 for RNA-Seq. Contrast matrices between selected groups are listed in Supplementary Table **S1**  Supplementary Table S1
Genes (22): PLOD2, KCNK17, BEX3, FXYD6, SH2D1A, KLHDC1, TSC22D1, LY9, AREG, S100A8, DNPH1, YBX3, ICOS, PYCARD, AR, FLT3, ENAM, SPACA9, CD44, MYRIP, ZNF493, MYCL

Column: 41375_2020_965_MOESM2_ESM.xlsx-signature_genes-Unnamed_29
Caption: and DESeq2 for RNA-Seq. Contrast matrices between selected groups are listed in Supplementary Table **S1**  Supplementary Table S1
Genes (22): NAAA, PLPBP, TNFAIP3, PEX5L, GPR87, NPL, ADAMTS4, CCDC107, PNMA2, CTNNBL1, SYNE3, INKA1, MAGI3, DALRD3, MUC1, SH2D4B, EIF2AK3, IL6ST, CNN3, ACSM3, CCDC50, SH2D1A

Column: 41375_2020_965_MOESM2_ESM.xlsx-signature_genes-Unnamed_30
Caption: and DESeq2 for RNA-Seq. Contrast matrices between selected groups are listed in Supplementary Table **S1**  Supplementary Table S1
Genes (23): NKG7, PI15, VSIR, CD19, TGFBI, ZNF614, VNN1, PIEZO2, LYL1, CCDC181, SDK2, ZNF462, CMTM2, FCRL2, GNG12, UMODL1, CCR1, ZAP70, CPXM1, FOSB, ST18, PROM1, HSPB6

Column: 41375_2020_965_MOESM2_ESM.xlsx-signature_genes-Unnamed_31
Caption: and DESeq2 for RNA-Seq. Contrast matrices between selected groups are listed in Supplementary Table **S1**  Supplementary Table S1
Genes (21): BEND4, AIF1, CD7, OR2L8, CD22, TNFRSF4, NLN, SLAMF6, SETD2, SFMBT2, SVIP, AJAP1, ICAM4, CCR2, TPSD1, S100Z, PRKAR2B, C1QTNF4, SFXN3, PTK2, RIPK4

Column: 41375_2020_965_MOESM2_ESM.xlsx-signature_genes-Unnamed_32
Caption: and DESeq2 for RNA-Seq. Contrast matrices between selected groups are listed in Supplementary Table **S1**  Supplementary Table S1
Genes (24): ZNF430, CITED4, ATP1B1, TM4SF1, UHRF1, CLTA, KYNU, CCR5, CD72, ANK1, ADAM19, ZBTB46, CP, PTPRC, GXYLT2, CECR2, PSPN, TIAM2, ZSCAN29, GRIA2, NT5M, PDE9A, RCL1, RAMP3

Column: 41375_2020_965_MOESM2_ESM.xlsx-signature_genes-Unnamed_33
Caption: and DESeq2 for RNA-Seq. Contrast matrices between selected groups are listed in Supplementary Table **S1**  Supplementary Table S1
Genes (23): IRF8, CD79A, ADD3, RASSF6, ANKRD6, CD34, NIFK, CCR7, OLFML2A, TAF1A, ACOT7, KRT73, RMI2, TRIM16, SNX10, GYPB, CDH2, DPYSL3, P2RY6, HRK, KLRF2, IQGAP2, CD28

Column: 41375_2020_965_MOESM2_ESM.xlsx-signature_genes-Unnamed_34
Caption: and DESeq2 for RNA-Seq. Contrast matrices between selected groups are listed in Supplementary Table **S1**  Supplementary Table S1
Genes (24): CLNS1A, CYP4F2, HRK, CCR9, EMP2, GYPC, SPC25, TGM5, DNTT, FCRL5, SLC34A1, ENO1, KPNA6, PIM2, UROD, PDGFC, RNPEPL1, CD1D, NYNRIN, PLD1, CAP1, CPA3, CXCR3, CD79B

Column: 41375_2020_965_MOESM2_ESM.xlsx-signature_genes-Unnamed_35
Caption: and DESeq2 for RNA-Seq. Contrast matrices between selected groups are listed in Supplementary Table **S1**  Supplementary Table S1
Genes (21): STEAP3, HOMER2, COL24A1, CD81, PDHB, GBP2, MME, STMN1, RHBDL2, LRMDA, CXCL16, CCS, PXK, TRAT1, HMGA2, IL4R, CLEC12A, CCDC57, KCNA5, SSC4D, TAL1

Column: 41375_2020_965_MOESM2_ESM.xlsx-signature_genes-Unnamed_36
Caption: and DESeq2 for RNA-Seq. Contrast matrices between selected groups are listed in Supplementary Table **S1**  Supplementary Table S1
Genes (22): ARPP21, CDKN1B, CMTM8, NTRK1, PPP1R16B, GSE1, MGLL, SLC41A2, NECTIN2, SLC39A3, MS4A3, MPL, ZNF608, IFNG, CARMIL2, C1orf54, SLC30A4, DEPDC7, GPX1, CD180, SEC62, PADI4

Column: 41375_2020_965_MOESM2_ESM.xlsx-signature_genes-Unnamed_37
Caption: and DESeq2 for RNA-Seq. Contrast matrices between selected groups are listed in Supplementary Table **S1**  Supplementary Table S1
Genes (23): TJP2, SLC43A2, RYK, NSG1, TCL1A, LPAR6, NAALADL2, IRX1, SNRK, LRP12, NMNAT3, LGALS1, EIF2B2, MGLL, F11R, SYAP1, CD2AP, SPRYD7, C16orf46, SKIDA1, PYGL, CRAT, CHST15

Column: 41375_2020_965_MOESM2_ESM.xlsx-signature_genes-Unnamed_38
Caption: and DESeq2 for RNA-Seq. Contrast matrices between selected groups are listed in Supplementary Table **S1**  Supplementary Table S1
Genes (21): SPNS2, MYCT1, HEY2, SCRN1, HIVEP3, CD109, GPAT3, CDCA5, CORO2B, CYSLTR1, IGSF10, PIP5K1B, CALN1, HMBS, NAALADL1, CD36, HLA-F, CHST3, LDHA, TASP1, RAB6C

Column: 41375_2020_965_MOESM2_ESM.xlsx-signature_genes-Unnamed_39
Caption: and DESeq2 for RNA-Seq. Contrast matrices between selected groups are listed in Supplementary Table **S1**  Supplementary Table S1
Genes (21): JAM3, CSF3R, KCTD9, EZR, GEMIN5, MGLL, SCN3A, S1PR3, TNFSF10, SULF2, ADGRG1, SLPI, PDGFC, CLCNKB, CBR1, CYB5R2, SLC44A4, CD68, MAML2, VPREB3, USP42

Column: 41375_2020_965_MOESM2_ESM.xlsx-signature_genes-Unnamed_40
Caption: and DESeq2 for RNA-Seq. Contrast matrices between selected groups are listed in Supplementary Table **S1**  Supplementary Table S1
Genes (23): LRP6, CYB561A3, AKR1C3, CD86, CECR2, HCK, CDH2, POU2AF3, DEPDC1B, AKT1, HSD17B13, RNASE3, ICA1, SON, DNAJC1, MCTP1, MGST1, SPNS3, TNFRSF4, ST3GAL5, CSPG4, FGFBP2, DTX3L

Column: 41375_2020_965_MOESM2_ESM.xlsx-signature_genes-Unnamed_41
Caption: and DESeq2 for RNA-Seq. Contrast matrices between selected groups are listed in Supplementary Table **S1**  Supplementary Table S1
Genes (20): LGALS3BP, DPP10, CRLF2, MFSD1, CEP104, CYP4B1, LRRC3B, PAQR7, DALRD3, NIBAN3, RPL29, RELL1, ARHGEF10, DHRS9, KCNK5, FLT3, CSTA, SORL1, GRB2, LBH

Column: 41375_2020_965_MOESM2_ESM.xlsx-signature_genes-Unnamed_42
Caption: and DESeq2 for RNA-Seq. Contrast matrices between selected groups are listed in Supplementary Table **S1**  Supplementary Table S1
Genes (20): ATG13, CSRNP1, TMSB4X, CD6, ALOX15B, TNF, CERS6, HRNR, CAPN7, ITPRIPL2, ST8SIA5, VIM, MEIS1, SPTSSA, ITK, AZU1, TFPI, NTRK1, SLC2A1, MX1

Column: 41375_2020_965_MOESM2_ESM.xlsx-signature_genes-Unnamed_43
Caption: and DESeq2 for RNA-Seq. Contrast matrices between selected groups are listed in Supplementary Table **S1**  Supplementary Table S1
Genes (24): CTRL, CACNA1C, PARP16, SPSB4, ADAM15, CLEC4C, ARHGAP6, ZBTB25, TASP1, KCNK17, SLC4A3, MLKL, HLA-DMB, GRAMD1B, MME, DST, PREX2, SREK1IP1, CAVIN1, ARL5A, PCDH9, LRPPRC, CDH9, CLASP2

Column: 41375_2020_965_MOESM2_ESM.xlsx-signature_genes-Unnamed_44
Caption: and DESeq2 for RNA-Seq. Contrast matrices between selected groups are listed in Supplementary Table **S1**  Supplementary Table S1
Genes (23): CXCR4, GPR171, DIPK1B, IL36A, HOXA5, ZFP36L2, PAQR8, SORD, MYL1, EPDR1, EMID1, MTLN, FBLN5, TXNDC8, CD74, ASAP2, ATIC, TEAD2, CSF3R, PRAM1, TPPP3, LRRTM2, CLEC2D

Column: 41375_2020_965_MOESM2_ESM.xlsx-signature_genes-Unnamed_45
Caption: and DESeq2 for RNA-Seq. Contrast matrices between selected groups are listed in Supplementary Table **S1**  Supplementary Table S1
Genes (22): PLEK, PDZK1IP1, EXT2, KCTD1, STXBP2, AGAP3, DSN1, CYGB, TLR6, M6PR, GCSAML, PTGDR2, CLEC4A, SIGLEC12, LILRB1, KIF23, SACK1G, MAOB, BLNK, TIE1, ULK1, FAM171B

Column: 41375_2020_965_MOESM2_ESM.xlsx-signature_genes-Unnamed_46
Caption: and DESeq2 for RNA-Seq. Contrast matrices between selected groups are listed in Supplementary Table **S1**  Supplementary Table S1
Genes (23): DNMT3B, VAPA, DCAF7, SLC29A1, NFIA, TCF4, C18orf54, GATM, NMT2, TREML1, KAZALD1, BIVM, DBN1, CTSG, ID3, ADD2, RD3, DNAJC12, SUCNR1, FZD8, DEPTOR, TFRC, CCDC88B

Column: 41375_2020_965_MOESM2_ESM.xlsx-signature_genes-Unnamed_47
Caption: and DESeq2 for RNA-Seq. Contrast matrices between selected groups are listed in Supplementary Table **S1**  Supplementary Table S1
Genes (22): DDIT4L, DDR1, BCL2L11, CACNB4, CD72, TLR10, RBMS1, CYP2U1, IL7R, ZNF521, STEAP3, HS6ST2, MAGEB1, RBPMS, ERAP2, CLIP1, RUBCNL, MACROH2A2, SPTLC3, SCN2B, SORD, LTF

Column: 41375_2020_965_MOESM2_ESM.xlsx-signature_genes-Unnamed_48
Caption: and DESeq2 for RNA-Seq. Contrast matrices between selected groups are listed in Supplementary Table **S1**  Supplementary Table S1
Genes (22): TBXT, COBLL1, AHNAK, S100A4, CAMK4, DNTT, TUBB6, GREM1, ABCB1, PPP1R1C, DENND11, SPNS2, DNASE1L3, AFF3, VWF, LCK, MRC2, SMOX, AGR2, PROM1, PRPS2, ASPM

Column: 41375_2020_965_MOESM2_ESM.xlsx-signature_genes-Unnamed_49
Caption: and DESeq2 for RNA-Seq. Contrast matrices between selected groups are listed in Supplementary Table **S1**  Supplementary Table S1
Genes (18): MYBPC2, TCF19, EMP1, CD1C, CBX4, HGF, TARBP1, PIK3AP1, GATD3, CPED1, TCF7, ABCC4, ADAMTS14, ZNF367, TOMM70, CD1B, GAMT, DDX17

Column: 41375_2020_965_MOESM2_ESM.xlsx-signature_genes-Unnamed_50
Caption: and DESeq2 for RNA-Seq. Contrast matrices between selected groups are listed in Supplementary Table **S1**  Supplementary Table S1
Genes (21): H1-0, SNAPC1, ZNF83, POPDC1, INAVA, CXCL3, BATF3, GCSAML, CTSO, SLC1A3, GAS7, DTNB, NDUFB5, CYFIP2, SERPINB1, GCSH, STXBP5, RPL7L1, GNPDA1, P4HA2, LRTM3

Column: 41375_2020_965_MOESM2_ESM.xlsx-signature_genes-Unnamed_51
Caption: and DESeq2 for RNA-Seq. Contrast matrices between selected groups are listed in Supplementary Table **S1**  Supplementary Table S1
Genes (23): CHI3L2, GMPR, MEX3A, TENM1, CLGN, PDE1A, LY86, IL6ST, ETNK1, ARFGAP1, HPCAL1, UBE2J1, SLC2A5, DUSP8, RPGR, MEX3B, MRPL13, ICAM4, TASL, MMP17, ALOX5AP, ATP8B4, TENT5A

Column: 41375_2020_965_MOESM2_ESM.xlsx-signature_genes-Unnamed_52
Caption: and DESeq2 for RNA-Seq. Contrast matrices between selected groups are listed in Supplementary Table **S1**  Supplementary Table S1
Genes (21): SLC16A10, ZFPM1, TNFRSF10D, NLGN2, EBF1, UCK2, E2F6, PDZD8, GATA2, ADGRG6, RTN4IP1, FOLR3, CXorf51A, S100A10, KCTD15, AFF1, TERF2, NKG7, FRRS1, ALDH4A1, C2orf92

Column: 41375_2020_965_MOESM2_ESM.xlsx-signature_genes-Unnamed_53
Caption: and DESeq2 for RNA-Seq. Contrast matrices between selected groups are listed in Supplementary Table **S1**  Supplementary Table S1
Genes (21): ZNF74, ACTR3, NKAIN2, AHR, EMX2, DUSP18, MN1, ADAM17, CHRNB4, MIMS2, UROD, TMEM131L, COL6A3, MACC1, GAS2, CALCOCO2, IFNA4, DAB2, PDE9A, ADAM15, MRC2

Column: 41375_2020_965_MOESM2_ESM.xlsx-signature_genes-Unnamed_54
Caption: and DESeq2 for RNA-Seq. Contrast matrices between selected groups are listed in Supplementary Table **S1**  Supplementary Table S1
Genes (20): CYP4F2, DBR1, ZNF280B, MROH7, SPON1, AIRE, PPP2R2C, DVL2, BMP2K, CYP2S1, LIMS2, EMILIN3, CASQ1, TPM1, MYO1G, ADAP1, TAP1, LIN28B, FLT3, IFITM2

Column: 41375_2020_965_MOESM2_ESM.xlsx-signature_genes-Unnamed_55
Caption: and DESeq2 for RNA-Seq. Contrast matrices between selected groups are listed in Supplementary Table **S1**  Supplementary Table S1
Genes (22): PRKX, GLRX2, XAGE2, DNAJC1, VPREB1, MLLT3, RBPMS, KCNA5, MCM4, C1QTNF4, CTTNBP2NL, ZFYVE9, ARRB2, TMIGD2, NRG4, EID1, UBE2C, ESRP2, CPLX1, ZNF683, GMPR, PPP2R3B

Column: 41375_2020_965_MOESM2_ESM.xlsx-signature_genes-Unnamed_56
Caption: and DESeq2 for RNA-Seq. Contrast matrices between selected groups are listed in Supplementary Table **S1**  Supplementary Table S1
Genes (20): CNGB1, SLC5A10, LARGE2, TRAF3IP2, UBE2V2, KCNE3, CSF3R, MEX3D, ETS2, RGS1, ALDH1A1, CLIP4, PBLD, ZNF595, GSDMB, MAN2B1, DNAJC15, CFH, KIF2C, OIP5

Column: 41375_2020_965_MOESM2_ESM.xlsx-signature_genes-Unnamed_57
Caption: and DESeq2 for RNA-Seq. Contrast matrices between selected groups are listed in Supplementary Table **S1**  Supplementary Table S1
Genes (21): NEIL1, DPP10, EMILIN2, RNF144A, ITGA9, CXCL2, IKZF2, EIF4EBP1, FAM167B, MEF2C, PXDC1, POGLUT2, LY6H, CPA3, JAK3, ZSWIM1, CPNE8, PCLAF, CWC22, DNAJC5B, DNTT

Column: 41375_2020_965_MOESM2_ESM.xlsx-signature_genes-Unnamed_58
Caption: and DESeq2 for RNA-Seq. Contrast matrices between selected groups are listed in Supplementary Table **S1**  Supplementary Table S1
Genes (19): CCR9, SMYD5, ANKRD44, TSPAN2, ZYX, SDHC, ALOX5, MMP11, PTPRE, SLC2A5, DNAJC6, HIF3A, SEMA6C, MAGEE1, TRAT1, KLHL41, FANCG, MECOM, SYNGR1

Column: 41375_2020_965_MOESM2_ESM.xlsx-signature_genes-Unnamed_59
Caption: and DESeq2 for RNA-Seq. Contrast matrices between selected groups are listed in Supplementary Table **S1**  Supplementary Table S1
Genes (20): FLT3, PTPRM, JAGN1, CGNL1, ZNF284, MAMDC2, FANCG, GJA1, CLCNKB, KYNU, TP53I11, UNC93B1, ARHGEF7, JUND, FBXW7, PEPD, CDC42EP5, GAL3ST4, RSL1D1, DTX4

Column: 41375_2020_965_MOESM2_ESM.xlsx-signature_genes-Unnamed_60
Caption: and DESeq2 for RNA-Seq. Contrast matrices between selected groups are listed in Supplementary Table **S1**  Supplementary Table S1
Genes (21): ICA1, LAPTM4B, GRAMD1B, MEST, G3BP1, SP100, TVP23C, HABP4, KIZ, UBTD2, SLC25A20, ZDHHC21, HHIP, ACSM3, UHRF1, DUSP5, NMNAT3, CYGB, MNMIP1, CXCL10, PTPN2

Column: 41375_2020_965_MOESM2_ESM.xlsx-signature_genes-Unnamed_61
Caption: and DESeq2 for RNA-Seq. Contrast matrices between selected groups are listed in Supplementary Table **S1**  Supplementary Table S1
Genes (20): TROAP, HGF, SRI, DYNC1I1, SPIB, FGD6, AMIGO1, ABCA9, CISD1, GFY, SERPINB6, MDGA2, RAB8B, CPNE8, ARK2C, STON2, RGL1, SLC16A2, NPTX2, GALNT2

Column: 41375_2020_965_MOESM2_ESM.xlsx-signature_genes-Unnamed_62
Caption: and DESeq2 for RNA-Seq. Contrast matrices between selected groups are listed in Supplementary Table **S1**  Supplementary Table S1
Genes (22): H3C3, CPB1, ASPRV1, PLXDC2, TGFBR2, CD19, ELL2, XRCC4, C2CD2L, CAVIN2, FAT3, ARL6IP5, AMPD3, PRSS58, SOCS2, PMP22, WDR53, MS4A6A, TNFSF13B, GALNT9, COL5A1, NRXN2

Column: 41375_2020_965_MOESM2_ESM.xlsx-signature_genes-Unnamed_63
Caption: and DESeq2 for RNA-Seq. Contrast matrices between selected groups are listed in Supplementary Table **S1**  Supplementary Table S1
Genes (21): SYNE3, TPSB2, NDUFS2, NFE2L3, TLR2, APOE, PAIP1, TALDO1, AIRE, PTPRE, EDC4, CCDC50, CCNB2, EML4, GDF11, PPIG, CLDN9, RPS27L, SYT4, B3GNT5, SLC39A3

Column: 41375_2020_965_MOESM2_ESM.xlsx-signature_genes-Unnamed_64
Caption: and DESeq2 for RNA-Seq. Contrast matrices between selected groups are listed in Supplementary Table **S1**  Supplementary Table S1
Genes (19): IRF8, HNRNPUL1, MAN2A1, HBD, LGALS2, HES4, MYO10, CLDN17, GLRX, MATK, NCF1, EMP3, TCEAL9, ELP4, DARS1, PRRG4, PLAGL2, APPL1, RO60

Column: 41375_2020_965_MOESM2_ESM.xlsx-signature_genes-Unnamed_65
Caption: and DESeq2 for RNA-Seq. Contrast matrices between selected groups are listed in Supplementary Table **S1**  Supplementary Table S1
Genes (22): NIBAN1, ZNF699, SRGAP3, SPI1, PHOSPHO2, PCOLCE, TIE1, ADHFE1, SUV39H2, MAGI2, ELOVL1, TBC1D10C, UMODL1, TNFRSF1B, KIT, PPM1K, NOG, ERN1, BLVRB, GNG2, CDCA5, BCL11B

Column: 41375_2020_965_MOESM2_ESM.xlsx-signature_genes-Unnamed_66
Caption: and DESeq2 for RNA-Seq. Contrast matrices between selected groups are listed in Supplementary Table **S1**  Supplementary Table S1
Genes (20): MAFF, FGG, PEG3, PANK1, GPR171, SLC15A3, GIMAP5, ZDHHC2, WFS1, SAMD12, GPR150, STAM, INSL6, EXOC8, CFAP46, GBGT1, ADAMTS7, SLC33A2, UPB1, LCAT

Column: 41375_2020_965_MOESM2_ESM.xlsx-signature_genes-Unnamed_67
Caption: and DESeq2 for RNA-Seq. Contrast matrices between selected groups are listed in Supplementary Table **S1**  Supplementary Table S1
Genes (19): CCL28, LILRB4, MRPS21, SLC22A17, CCDC18, HLA-DPA1, RAG2, PRTN3, DOCK5, MAML2, PCK1, BEX1, HSPG2, GABRB2, HCST, APBB1IP, FAM177A1, PDGFC, XIRP1

Column: 41375_2020_965_MOESM2_ESM.xlsx-signature_genes-Unnamed_68
Caption: and DESeq2 for RNA-Seq. Contrast matrices between selected groups are listed in Supplementary Table **S1**  Supplementary Table S1
Genes (20): MTERF3, M1AP, ANKS3, UNC79, CKB, UGP2, WFS1, ZCCHC7, MORN2, ACTR8, APOC1, TEX35, ENPP4, ENTPD1, FCHSD2, HDAC7, TGM5, MTUS1, SCML1, PNMA1

Column: 41375_2020_965_MOESM2_ESM.xlsx-signature_genes-Unnamed_69
Caption: and DESeq2 for RNA-Seq. Contrast matrices between selected groups are listed in Supplementary Table **S1**  Supplementary Table S1
Genes (18): ACY1, MTA3, SLCO4C1, RAPGEF1, STK32B, FCRL5, ERICH3, CDT1, PIM3, MNX1, SLC4A3, CASP8, ARHGAP5, TASL, FGL2, HLA-DQA1, CASTOR2, TNFRSF25

Column: 41375_2020_965_MOESM2_ESM.xlsx-signature_genes-Unnamed_70
Caption: and DESeq2 for RNA-Seq. Contrast matrices between selected groups are listed in Supplementary Table **S1**  Supplementary Table S1
Genes (22): OS9, PSMG4, SLC40A1, PHF19, NPR3, EXOSC4, FEZ2, RGS10, INSIG1, MAFB, VMP1, KRT1, RAB30, GALNT6, FAH, TMEM200B, HIPK4, VPREB1, KITLG, BCLAF3, PXDN, DIPK1B

Column: 41375_2020_965_MOESM2_ESM.xlsx-signature_genes-Unnamed_71
Caption: and DESeq2 for RNA-Seq. Contrast matrices between selected groups are listed in Supplementary Table **S1**  Supplementary Table S1
Genes (21): NDUFB7, PCDHGA12, RASSF5, H2AC4, NEXN, FGD2, SYTL3, PRM3, RPF2, TSPAN32, CST7, DPY19L4, IL18, SAMD13, MTFR1L, AKAP12, TYROBP, OVCH2, MATK, DPYSL3, NET1

Column: 41375_2020_965_MOESM2_ESM.xlsx-signature_genes-Unnamed_72
Caption: and DESeq2 for RNA-Seq. Contrast matrices between selected groups are listed in Supplementary Table **S1**  Supplementary Table S1
Genes (22): SSC5D, SLC9B2, VIRMA, RPUSD3, VCPIP1, IDO2, KLHL6, CAVIN1, RAD51AP1, PRSS57, FES, C8orf33, CD3G, SORBS3, MELK, MYO18B, PIP5K1B, FMNL2, MYOG, H2AC11, JARID2, FFAR1

Column: 41375_2020_965_MOESM2_ESM.xlsx-signature_genes-Unnamed_73
Caption: and DESeq2 for RNA-Seq. Contrast matrices between selected groups are listed in Supplementary Table **S1**  Supplementary Table S1
Genes (22): SCHIP1, AP3S1, ZNF273, H3C10, MSI2, IL21R, LY86, DERL3, CASP3, CYP2S1, ADA, SPTB, MARVELD1, FKBP9, ARMCX1, ST6GALNAC3, MEIS1, GAPT, LAMB2, DENND3, MMP28, FRY

Column: 41375_2020_965_MOESM2_ESM.xlsx-signature_genes-Unnamed_74
Caption: and DESeq2 for RNA-Seq. Contrast matrices between selected groups are listed in Supplementary Table **S1**  Supplementary Table S1
Genes (22): HERC4, MALRD1, VLDLR, DPEP1, HEXB, IL7R, HLA-DOB, RPL29, LTB, SPAG7, CIITA, TM7SF3, HPGDS, CDCA4, H4C1, DOP1B, TRAF5, GABARAP, CYYR1, SATB1, BOD1, JAML
